Paper: PMC12285199
Source: Rummagene, which extracts columns of genes from supplementary tables. Genes are given as human symbols even where the study used another organism, and not in the table's order.

Column: 13104_2025_7383_MOESM1_ESM.docx-0-SSP
Genes (27): CEACAM6 CDX2 IFNAR2 CDH1 BST1 DEFA5 CLDN1 TNFSF15 CASP1 GZMA CD68 CISH ASCL2 TRAF5 HLA-DPA1 DUSP4 CXCL2 CD44 C8G ANXA10 CCR7 CD82 IFITM1 ATM DPP4 APC GFI1

Column: 13104_2025_7383_MOESM1_ESM.docx-0-SSP_cont
Genes (25): MUC17 SATB2 ISX ITLN1 IFNGR1 OLFM4 MUC5AC SLC2A1 IL1RN MUC2 TFF1 SELENBP1 IL18 IRAK2 NOTCH1 LGR5 PLA2G2A LGALS3 MYD88 NT5E ILF3 PTPN2 CXCL8 MUC6 ITGAX

Column: 13104_2025_7383_MOESM1_ESM.docx-0-TVA
Genes (24): DUSP4 SPP1 MUC5AC IL16 IFNAR1 TP53 CD79B CTNNB1 APP NT5E CEACAM6 TNFSF15 CCR5 ITGAX TGFBR2 MUC17 TNFRSF13B CCL19 FCRL2 SLC2A1 IL18R1 BAX TGFBR1 TFF1

Column: 13104_2025_7383_MOESM1_ESM.docx-1-nSolver_SSL_vs_TA
Genes (6): IFNG IFNAR2 CTSG CCL4 C7 IL12B

Column: 13104_2025_7383_MOESM1_ESM.docx-1-RUVg_TV_vs_TA
Genes (9): CD244 LAG3 SEMG1 CD6 LAIR1 ITLN1 KLRK1 CD19 CCL2

Column: 13104_2025_7383_MOESM1_ESM.docx-2-Gene
Genes (5): CD244 CD6 STAT1 CD19 CXCR4
